Gene lists read by software from the paper's tables and supplementary files (Rummagene). Names were converted to human gene symbols, whatever the organism studied; row order is not kept.

Genes (7): CXCL8, IL10, IL1A, IL1RN, IL6, REL, TNF
Column: jpr-13-1461.nxml--Gene
Caption: total of 16 polymorphisms (SNPs) of cytokines were selected according to a literature search. **Table 1**  Selected Polymorphisms (SNPs)IL-1AIL-1βIL-1RNIL-6CXCL8IL-10TNFNFκB1RELNF-κBIA

Paper: PMC7305826
